Paper: PMC5588926 (part 1 of 2)
Gene lists read by software from the paper's tables and supplementary files (Rummagene). Names were converted to human gene symbols, whatever the organism studied; row order is not kept.

Column: supp_gad.301937.117_Supplemental_Table3.xls-S3_BC-LMSS-DOWN-Unnamed_1
Caption: Supplemental Material
Genes (240): CALB2, CCS, FIS1, RPS19, GSN, HADH, STK24, NAPRT, CDA, MAN2B1, RTCA, SSB, L1CAM, ENPP1, FLG2, PPP4C, TAF9, NENF, AP3D1, SCYL1, MMS19, ISG15, ABHD14B, CCDC80, HRNR, TXNL1, ECM1, EIF4H, CPNE1, EPS8L2, JUP, UPP1, CHST11, LAYN, DDX42, LOX, TGFB1, ARMC10, MYL12A, ACAT1, IGFBP7, MPST, PDLIM5, CAV1, SEC22B, CSF2RB, TACSTD2, CST7, COL14A1, PREP, EFEMP1, CTSS, HSPD1, ATL3, MSLN, OLFML2A, TBCD, HSPG2, PPT2, LOXL4, HSPB1, FAM3C, CEMIP, PTPRG, CAVIN2, CRYZL1, DPP7, PEF1, IFIT3, HLA-C, IDE, MATN2, CNN2, CTBS, AFDN, POLR2E, CLU, GRHPR, PSMB10, LUM, CBX1, HAT1, AP1B1, CRIM1, DMD, PDAP1, PUDP, HIP1R, CTSH, PDLIM1, RPIA, PSMG4, USP14, TPD52, EXOSC2, MOB1A, SRP72, PPP2R5D, PIR, ATP6V1D, KCTD12, ACTBL2, SNRNP70, HLA-B, COL6A3, DCTN1, GCN1, ANXA4, COL12A1, EIF5B, IRF3, EIF2S3, CHST3, EIF3D, DNPEP, HDAC2, VAPA, CARS2, GANAB, COPG2, HPSE, F3, SIAE, LUC7L2, AP2B1, COL4A1, MATN3, CREG1, MACROH2A1, CCAR2, PLAT, GSTM5, ECHS1, COMMD8, NHLRC2, FBP1, SAA1, PPME1, NUP98, IAH1, FLNC, NAXE, EXOSC6, CSF1, CNDP2, CCN1, DNAJC3, PRMT5, NAAA, LCN2, SLC39A10, IFI30, PSMB9, AFAP1L2, HDLBP, UBA2, ABHD11, GFUS, GCSH, GAS6, BLVRA, FKBP2, GSTK1, PPP1R14B, GMDS, NUP214, NRP2, FAT4, CPOX, MYO18A, CUTA, DDX3X, TFPI2, DRG1, CFB, RAD23A, SND1, COL5A1, SNRPF, FST, SGSH, NAGLU, CAPN1, DHPS, DSP, CLEC3B, RHOC, EXOSC4, ADAMTS15, DNPH1, DDAH1, HIBADH, SSBP1, RARRES2, ERO1A, TPM4, EDIL3, UBE2H, HYI, PURB, CLIC3, PLCB3, MCAM, SORT1, SERPINE1, HMBS, MYH10, DKK1, UGP2, CHLSN, EXT2, THBS1, GTF2I, AKR1A1, PSMG3, IFIT1, USP9X, HDHD2, PDIA4, PTPRF, DCD, CMBL, HLA-A, ZC3HAV1L, EIF2S1, PSG1, BLMH, AKR1B1, EIF2S2, CSF2RA, S100A3, ADAM15, ROCK2, HTRA1, PSMB8, EIF4G1, GSTM3, ARHGAP1, A2M, LRRC20

Column: supp_gad.301937.117_Supplemental_Table4.xls-S4_MEL-LMSS-UP-Unnamed_1
Caption: Supplemental Material
Genes (207): CRIP2, CRTAP, TUBB4A, CADM3, TYMP, MAN2B1, TIMP3, EMILIN1, SERPINA3, GLUD2, DBNL, IGFBP5, BGN, PSPH, FLT1, CPD, EIF5, MELTF, PSAP, GANAB, IGF2BP1, SSRP1, TPD52, MGAT5, ARPC5L, CEMIP, CTSA, COL11A2, COL4A1, GPC1, NUBP2, LAMB1, SEPTIN9, MFGE8, GNS, THBS2, TIMP2, STAT3, PLBD2, B3GAT3, MMS19, IGFBP2, NNMT, SCPEP1, PCOLCE, LIPA, EIF2B2, COX6B1, GSN, TOR1B, DYNLL1, YWHAE, LGMN, GSTM2, COL18A1, LAMC1, COCH, HEXA, CTSK, APOD, MINPP1, DNM1L, VWA1, CTSC, IGF2R, AEBP1, ARSA, CTSL, MCM6, MMP14, FN1, TTR, DNM2, EIF3H, B3GNT7, PPM1F, CTSH, SEC23B, SDF4, DPP7, SPP1, BZW2, TNC, KHDRBS1, GALK1, S100A4, MIA, NEU1, HPRT1, EHD1, CTSZ, SUPT16H, DCPH1, PROS1, B3GNT2, RCN1, LRP1, ARHGAP1, INPP1, SDCBP, CD109, RPL23, CYB5R2, NUCB2, PTPRZ1, UXS1, SEMA7A, POFUT2, USP9X, ADAMTS1, ITIH5, TCN2, LOXL4, PDGFA, A2M, PLOD1, AP2A2, IGFBP3, SERPINE2, LAMA4, SELENBP1, CTHRC1, GDF15, CTSF, SCRN1, MATN2, WARS1, CTSB, GALE, FST, FKBP7, AGT, HMCN1, SCUBE3, ARPC3, PTPRS, COL5A3, HSPBP1, CSF1, EIF3D, FGL2, SF3A3, CANT1, MANBA, NRDC, ASAH1, COL14A1, LIF, QPRT, LGI3, ISYNA1, COLGALT1, FAM20A, TWF2, PLOD3, SRPX, KPNA4, S100A1, PC, SMPD1, GUSB, ADAM10, GAA, CEACAM1, STOM, SUMF2, SIL1, TPP1, EIF3J, COL9A3, FABP5, FMOD, COL15A1, CHST11, COL6A2, HLA-C, ABHD11, BMP1, TBCB, IFITM2, PBDC1, HEXB, SPON2, PLD3, SFRP1, GRN, GPNMB, HLA-DRB1, IL6ST, LGALS3, NOSIP, SMPDL3A, CPQ, CA11, HLA-DRA, NID1, SBDS, PLTP, ACP5, GLB1, TFRC, PPT1, MCM3, PTPRF, MRTO4, MRC2, APOE

Column: supp_gad.301937.117_Supplemental_Table2.xls-S2_BC-LMSS-UP-Unnamed_1
Caption: Supplemental Material
Genes (147): CYFIP1, ARHGDIB, REEP5, SEMA7A, TUBB6, MMP2, MTREX, COL6A2, SERPINF1, SH3BGRL, RP2, MGAT5, ASNS, UBL4A, IDS, LMNB2, PPP1R7, GPC6, POLR2D, ANXA1, PABPC4, UGDH, ZNF185, GLRX, ITGA6, SPARC, SCPEP1, MSRA, CKB, MT2A, SERPINE2, FBN1, NID1, MMP1, ADH5, PPIE, ADGRG1, STC1, VIM, DDX39A, CMAS, NT5E, AARS1, CLSTN3, PRPF19, LCP1, RECQL, CDH4, LAMA4, CD14, FERMT2, LAMB3, PLAUR, FEN1, KIFBP, S100A16, AKR1C1, FABP5, NHERF2, CRIP2, LPXN, GOLM1, MAN2A1, C11orf58, TUBA1A, PAPPA, UNC45A, IQGAP1, TNC, RTCB, TSKU, EPHA2, IGFBPL1, CFH, QPCT, NONO, PXDN, XPOT, SEMA4B, TCN2, COL1A1, OSTF1, ARF4, MRFAP1, CTSL, SDCBP, SLC1A5, ATP5F1B, SLIT2, PLIN3, PCSK9, JAG1, ATP5F1A, STX7, DOHH, CPE, PSMF1, NANS, SUPT6H, DDX5, IGFBP4, EWSR1, DNASE2, CIAPIN1, STOM, PRKAG1, ROBO1, TIMP3, FRAS1, GDF15, OTUB2, HNRNPA0, DNAJB11, TNFSF15, VPS37B, FAM20C, CD9, AGL, SOD3, SMPDL3A, GOLGA4, CLIC4, CPVL, FSCN1, PPP1R12A, SKIC8, SRGN, STK10, HMCN2, NEO1, NPLOC4, CA12, COL7A1, ITGA2, THBD, CD59, LAMC1, STAG2, LAMC2, LRP1, RAB7A, LTBP1, TGFBI, CTSB, DCTD, COL6A1, PSAT1

Column: supp_gad.301937.117_Supplemental_Table1.xls-S1_MS_data-Unnamed_1
Caption: Supplemental Material
Genes (2215): GDA, AIDA, KPNA4, PRNP, RPS10, MIA, MAT2B, NAGK, CSNK2B, SEPTIN8, LIPA, PSMB1, PGM1, SRSF9, TNFRSF11B, LUC7L3, HEXA, INF2, RPP30, B3GNT7, TRAPPC3, ACY1, LRP5, PGK1, BLMH, EGFR, CST6, HSPA13, CHMP3, MRRF, PSMA3, RPL24, SNRNP70, CAND1, RO60, AGA, ERP29, WDR12, SRSF3, BABAM1, LFNG, RABGGTB, CDK7, STC1, MAP1LC3B, NUDT21, TIMM44, HAPLN3, ACO1, CPQ, IPO5, QSOX2, NGDN, CFB, USP15, ALDH9A1, SMC4, LUM, GOLPH3, SQSTM1, DCD, PPIL4, AIFM1, SFN, AKR1D1, BZW1, CIAPIN1, MYL12A, GTF2A1, UFM1, EEF1E1, GUSB, PAGE5, SERPINI1, WARS1, EEF1A1, TPP2, MATR3, CKAP5, ACSL3, S100B, HNRNPC, TARS1, XRN2, CARS2, CADM3, CTSZ, HMGB2, CHST14, ZNF185, PTPRK, LASP1, LAS1L, DDX21, CSNK2A1, NAMPT, CFI, APOE, RPS21, ABCA7, POLR2E, ATP6V1D, HSP90AB1, LZTFL1, TCEA1, XPNPEP1, CLIC4, YARS1, GFPT1, CAB39, COPS2, CLTA, CD14, APEH, WDR1, B3GNT2, TUBB, HNRNPH3, SPTAN1, TPT1, PSMC2, SH3GLB1, TTC9C, STRAP, UBE2N, ANKFY1, ST13, NUP43, BKGD, CASK, ILF3, EIF1B, RAP1GDS1, CCT4, ATP6V1E1, RFC4, TGFB1, ALDH16A1, EIF2B1, MACROH2A1, LMNB1, FSCN1, LRRC59, GRWD1, CUL4A, GFUS, B3GAT3, ADSL, AARS1, PUDP, BCCIP, PYGM, THBS1, PCNA, GINS3, DHFR, MRPL12, SRP72, PSMD11, CDK1, NAA20, PSMD9, JAG1, SPC24, ITGB4, BLTP1, UCHL5, S100A11, PGPEP1, ACTR1A, NCBP1, ARMC10, BMP4, STC2, GAS6, RPL21, GLRX3, ASPA, HMGCS1, HK1, VAT1, TYMP, ARHGAP29, NEU1, COL5A2, ASL, APLP2, AFDN, RPS3, EIF3D, PSMD13, NME2, GM2A, C1QBP, GBE1, RPS28, PRDX4, SRP9, CTSS, GIPC1, TIAL1, EEF1D, S100A10, TUBG1, BLVRA, STK24, MAN2A2, IFI35, OXSR1, NEO1, G3BP2, RRAGA, STX4, UBE2A, STMN1, TKT, PSME2, SERPINA3, LRRC20, NIT2, PCBD1, MSH6, COPB2, DPH5, PARK7, CNOT1, EIF3I, GDI1, MSRA, DPY30, RCC1, PSMD8, VWA1, ASMTL, HNRNPDL, PSMA1, PDCD6IP, PRPS2, C1S, NDRG1, SMC2, COL9A3, EHD1, LACTB2, CD2AP, BOLA2, LYPLA2, SAMHD1, UPF1, RPL7, DSG2, NAA50, MT2A, ROCK2, CORO1B, CALU, ABHD14A, HLA-A, HMCN1, MAPK1, ATP6AP1, HINT2, NDUFAF2, PRKDC, DSTN, VAC14, GNPTG, RPS25, EFTUD2, BCAT1, EIF4A2, HDLBP, MRC2, PTPRM, ENPP1, MYL6, CANT1, BAZ1B, RAN, CHST3, ELOC, PAPSS1, CRKL, ADAM15, APOD, PTPN11, RAP1B, SEPHS1, RPS6, MESD, EPHA2, SNRNP200, LTBP1, TNFRSF21, SF3A2, LAMA4, C2, PPP1CA, FLRT3, VCL, ATP6AP2, PSMD7, SCRN1, C1orf50, CPSF7, RPA1, SCP2, RAD23B, MGLL, SH3KBP1, ERAP1, HSP90AA1, FKBP2, PLOD2, EIF2A, PSMA2, CA12, NFKBIE, TPRKB, RPL4, AP3D1, IDH3A, YLPM1, ANOS1, SRSF10, UBAP2L, RAB1B, AAMP, SKIC8, TBCA, RAB2A, SERPINB1, CD9, SUPT16H, KIF5B, PTMA, RPS8, CAPS, GNAQ, LAMA3, H2AC14, AZGP1, LGALS3, MPRIP, PRSS23, ATP5F1D, ALCAM, DCUN1D5, TFPI, RPP40, RPS15A, H1-2, CD63, NUDT5, NQO1, RBBP7, MMP14, NUDT9, CAP1, SAAL1, SNRPA, EWSR1, ITGAV, RPL30, BLOC1S2, PFAS, PSPC1, CBX3, CP, ARFGEF1, PSMD3, RPL19, NFU1, ROBO1, COMMD9, GRPEL1, PDLIM7, CUTA, CORO1C, PSIP1, DNAJC8, SORT1, HSPH1, DCUN1D1, XPO7, CRYZL1, VASN, GLTP, MAP1B, AKAP1, TOM1, MAGOHB, EFNA5, TUBB2A, KCTD5, CLN5, RTRAF, NACA, PCYT2, CNDP2, AASDHPPT, GPC6, DLG1, EMD, DNAJC7, CIRBP, KHDRBS1, CSRP1, RAB11B, LGMN, ENO1, DMD, DDX39B, FKBP9, A2M, PSMB6, TPMT, CTSA, RECQL, MYG1, CDC42, JUP, CUL2, SF3B3, ACTN1, SF3A3, CPVL, SOD2, PSMD5, HABP2, TUBB6, LDHA, VTA1, EIF3B, RTN4, CDH2, FAM50A, PLIN3, MCM3, NAA10, B4GALT1, RPS11, IPO4, EML2, RPL23, CARHSP1, UFD1, EIF3C, G3BP1, PSME3, SNX5, CLEC3B, INPP1, HSPB1, FBXL17, SRI, PRDX3, NPLOC4, SRPK1, HINT1, KHSRP, IGFBP3, RPL18A, EIF5A, RPL34, NAGLU, LAMB2, RWDD1, PZP, BMP1, CDK6, PGAM1, GSTM5, SERPING1, UCK2, OLFML3, POLR1C, FREM1, FUBP1, FHL2, SET, BICD2, GPC1, NHERF1, SF3B4, TBCD, IAH1, ANG, DCPS, CD44, LAMC1, ZYX, SIL1, YWHAB, TOLLIP, RPS17, CLU, RIC8A, RNH1, HPSE, TUBA1A, PODXL, FBLN1, MCM6, CCN2, RAB14, PPME1, PTGFRN, DYNLL1, ALYREF, ARPC1B, GBP1, EPM2AIP1, FAM3C, SDF2, SH3GLB2, LYPLA1, POLR2H, GATD3, COG5, DCTN3, SUCLG2, LZIC, SGCE, PPID, NQO2, POLR2D, GGCT, GLOD4, BSG, ANKRD28, ABHD10, COL1A1, SF3B5, CMBL, PAFAH1B2, RPL23A, APP, DNAJC10, VARS1, VPS26A, SERPINA1, COPS3, HLA-DQB1, ANXA11, NOLC1, OLA1, GAGE6, POFUT1, MAGEA10, LCN2, CANX, OSGEP, VAMP3, PPP1R7, CAT, MAN2B1, ELP4, SERPINB8, TPM3, CSF2RB, IQGAP1, ANXA4, RPL15, VCP, RAD1, DHPS, COPS6, THOC6, CFH, IGF2BP1, SUMO2, RPS6KA3, GET3, RRAGD, EIF4G1, NID2, CUL4B, PYGB, HOMER3, ACAT2, EFNB2, PPT2, NT5C, MMS19, PA2G4, TCN2, YKT6, ARHGDIB, SMARCA5, RAB7A, ARF6, SFPQ, CPPED1, LOXL3, CBR3, KRI1, GNAI2, LMNA, ACAA2, ISOC1, PEPD, CNN2, UBA2, SGSH, ETFB, ASNS, NUFIP2, LIMA1, PPA2, PANK4, PPIA, SNRPF, DPP3, GALNT10, ACTR3, MINPP1, SULF1, IL6ST, DDX3X, GNPDA1, SRPRA, PDIA6, SPAG7, LHPP, GDI2, CLEC11A, SSBP1, MAN2B2, PDGFC, TFRC, VBP1, NPEPPS, SAR1A, PRDX5, SSRP1, CRK, GOT1, PPP1CB, HMCN2, CUL3, SF3B6, TSNAX, YWHAQ, VPS25, DCTN5, DIAPH3, CD81, IRF3, USP9X, SF3B1, TUBA1B, SERPINE2, ANXA6, CFL2, SRSF1, UXS1, EIF4E, SEC23B, MED4, MBTPS1, EZR, RBBP9, MTHFD1, ACTN4, PRELP, ADH5, UGP2, TP53I3, FGL2, CLTC, ACP6, IFT25, HMOX1, TNC, PMM2, EIF3F, ALAD, SPR, TGM2, CCAR2, DOCK9, PDGFRL, HNRNPU, MACF1, GCLM, PTPRS, TNPO3, IFI16, LAYN, HLA-C, COX6B1, RBM3, UBA5, NEDD4, RPL17, MSN, PSMD2, COMMD2, PPP2R5D, SNAPIN, GALC, COL4A2, VPS37B, TMOD3, COL4A1, XPO1, LCP1, TIMP1, COCH, AP1B1, DCTPP1, RPL3, TLN1, TOP2A, RPS16, SPARC, EXOSC6, AXL, PSMC1, RSU1, VPS29, C1R, TRAP1, RBM14, RMDN3, TSFM, IDS, NUDT2, NSFL1C, SFRP1, VLDLR, CRIM1, GABARAPL1, AK1, LONP1, PREP, PABPC1, RRM1, SNX24, WASF2, CLNS1A, NUP37, BID, PLAA, ADGRG1, S100A16, QPRT, MSH2, CALD1, TPR, MYL12B, MCM7, PRPS1, PIN1, PLS1, YWHAH, BAG6, PFDN1, FTH1, PRDX2, CCT6A, LSM4, BCL2L1, RARRES2, SEZ6L2, S100A7, COMMD8, PHYHD1, ACTBL2, NIPSNAP3A, OTUB2, GNAS, REEP5, YWHAZ, EFHD2, TMPO, ADPRS, SCUBE3, SART3, FBP1, GAGE2D, CCDC80, UPP1, TTLL12, BST1, LY96, PNP, GRHPR, ATP1B1, ULBP2, SH3BGRL, CLIC1, TFPI2, AARSD1, CAST, GANAB, PDIA3, AGT, BUB3, GNA13, CKS2, ADAMTSL1, STAT1, ACO2, CSTB, TPD52, ILF2, ETF1, PPP6R3, PGD, UQCRH, RPS15, PTPRJ, LOXL2, MRFAP1, GNPDA2, DNMT1, SRSF6, DRAP1, AP2M1, PPIB, UBA1, BLVRB, HNRNPM, MAP4, ASB9, PHF5A, SMPDL3A, THBS3, DDX46, PEA15, EHD2, PSMA5, BGN, ASAH1, PPP5C, TRIM23, PSMD14, PSMA7, COL11A1, SUMF2, PPIF, STAG2, ARHGDIA, SPINT2, EIF2S1, DECR1, CALM1, HNRNPA3, FEN1, SNX3, OAF, CHMP1A, SNRPG, NRP1, ITM2B, ATP5F1A, HNRNPR, PDXK, AHCY, NCKAP1, WBP2, PON3, CADM4, POGLUT3, GCSH, CALB2, STAT3, XRCC6, PLS3, TXNDC17, HSPD1, PDXP, MOB1A, MAMDC2, SARNP, TWSG1, HNRNPAB, RPL28, IDE, RRM2B, SRM, PPP4C, RAD50, CTBP1, GSTZ1, SEMA3A, SREK1, EIF1AX, AP2A1, BCAS2, CBX1, PAFAH1B1, RFK, TOR1B, HEBP2, PRPF4, ALDH18A1, QDPR, ACTL6A, PTPA, GOT2, SSB, PPP1R12A, PDIA4, ACTR10, CA11, RPLP2, PLAUR, COLGALT1, UBA6, CSTF2, NOSIP, HMBS, LSM1, DPYSL2, PSMF1, ICAM2, DDAH2, GDF15, RPS27, SYMPK, USO1, CTBS, PSMC6, EPN3, RAB10, GALNT7, BZW2, UCHL3, DNAJA1, GSTP1, CDC37, TCP11L2, CRNN, GNA11, AP1G1, HIBADH, PSMB10, GALE, ACAT1, CAD, FLNB, NEDD8, SRSF2, COL6A1, CAVIN1, CD40LG, VASP, DNAJB11, PSMB3, HYI, H2AZ2, UBE2D2, USP5, PITPNB, NOMO2, PAFAH1B3, RCN3, MIEN1, DDX5, PURA, CA13, VPS28, SHFL, FKBP1A, WDR77, CPD, CAPRIN1, DKK3, LAMP2, HSD17B10, LIN7C, NOTCH2, PGM2, EIF3A, NHLRC2, IDUA, CHI3L1, PGRMC1, UBE2I, ACADVL, TUFM, PEBP1, GIPC2, CAPZA2, EPRS1, EIF3K, RPL38, SRRT, GLA, EIF3J, HNRNPA2B1, PAICS, PLD3, PSMA6, FTL, MAT2A, HGH1, CYRIB, TUBB3, CAV1, HNRNPK, PFN1, ACOT7, CTSF, LMAN2, RFC2, H2AC20, EIF4B, FAH, TOR1A, RPS4X, MCM2, RPA2, SLC2A1, SNW1, IGFBPL1, NAPA, NPM3, LTBP3, EPDR1, PGLS, SERPINB6, NUP98, COL6A3, NANS, PDE12, STX7, RPL11, MOB3A, CCT8, FIP1L1, ITM2C, ABRACL, PTP4A2, L1CAM, RPS23, RPL14, RPL7A, HARS1, PFKM, XRCC5, TPM2, UBE2L3, UBE2T, GCN1, PYCARD, SCPEP1, SND1, SEMA4B, HACD3, IGFBP1, QPCT, PSMB8, PSMD6, ENPP2, EPS8L2, AACS, DDAH1, CUL1, UBLCP1, DSP, DNPEP, BTF3L4, ANP32E, CAPZB, COPS4, MAPK14, IPO7, REXO2, SOD1, PTGR2, SEC24D, SDC4, TMSB10, EDIL3, ADA, GLB1, PPIL3, DST, PMVK, POLE3, UROD, ADAM19, NID1, NONO, EIF2B2, ESD, BROX, MANF, DENR, CEBPZ, NDUFV2, ADGRG6, YWHAG, STXBP2, EEF2, SEC23IP, SCYL1, LGALS3BP, CRTAP, ACBD3, ECHDC1, LGI3, KYAT3, PYM1, SERPINF1, TAF15, SEC23A, RBM12B, PPP1CC, DNAJC9, PDGFA, FLNC, ATRN, NLN, DAG1, MTREX, UTP20, HNRNPH1, MCAM, PROCR, HSPA6, DTD1, TACSTD2, IARS2, MIF, CST4, COLEC11, CCS, PAK2, CXCL10, MYBBP1A, PFKP, CNOT7, GAA, OGDH, PEF1, CLTB, PTK7, RPS5, RPL18, MSLN, EIF5B, NCAPG, DCTN1, GALM, OLFML2A, TRAPPC2, AAR2, APIP, VEGFA, HPCAL1, ABCF1, HSPA8, CDH11, GORASP2, FLT1, HYOU1, BAG2, SRP19, UGDH, SORD, AKAP12, SEMA4D, EEF1B2, COPS7A, AHSA1, RTN3, RCN2, LAMC2, CD276, CUL5, LOX, B4GALT4, RPL29, NXN, CDK2, DTYMK, FKBP10, PSMG4, SHMT1, MRTO4, SNRPD2, CST1, RAB6B, AIMP2, ECHS1, PXDN, HNF1B, TUBB4B, IPO9, RPL5, CPE, TNPO1, HLA-DRB1, PPP2CA, ZC3HAV1L, CAPNS1, SEPTIN7, CDH4, PSMD12, VPS33A, CPSF6, PYGL, SELENBP1, RMDN1, GSTM3, ARF1, SF1, RPL27A, GSPT1, IDI1, DERA, FTSJ3, YWHAE, TGFBR3, TIMP3, RPS20, CAPZA1, RPA3, FUT8, CIAO2B, EIF2S3, UFC1, CCDC22, STAU1, TXLNA, TUBB2B, SHMT2, CTTN, ERO1A, GNB1, MDH1, NIT1, H1-5, PPIL1, MELTF, NRDC, SDCBP, RANGAP1, PDZD11, HPRT1, RPS13, RPSA, ABHD11, ELOB, SERPINC1, LAMA5, KPNA6, SNU13, ELAC2, SEPTIN11, LOXL4, RPS29, CRIP2, PCNP, XPO5, KDM5A, DYNLL2, UBQLN1, RPL32, GBA1, LRP1, ABCE1, CD59, LAMB3, DCTD, TIMP2, UGGT1, HDGF, PGM3, COTL1, APEX1, POLR1A, RPL13A, LRRFIP1, ALDH2, B2M, COL7A1, SGTA, HLA-G, CCNH, CTSB, VIRMA, NES, SBDS, XYLT2, GNS, TRIP10, COL4A3, COL1A2, DDB1, PLPBP, GGH, FIS1, MAN1B1, MCM4, RBM12, DIS3, RPL26, SNRPD1, NUDT16, JPT1, EXOSC7, MCMBP, EHD4, GRN, DNPH1, COPS7B, PIN4, PFDN2, FDPS, USP14, CEMIP, COL5A1, GID8, GART, SRPX, LRP6, NPC2, MARCKS, NECTIN3, OPLAH, DBNL, ADAMTS15, HSPBP1, COL15A1, MMP1, CLASP2, ECI1, WASHC5, SMARCC1, NDUFA8, HNRNPL, TFG, TYMS, PLAU, NAA38, POFUT2, TARDBP, DDX19A, RPL12, DUT, RUVBL2, PLAT, EIF4A1, NENF, CNPY3, EXOSC4, GMDS, RTCB, RPS14, METAP1, AKR1B1, CTHRC1, OSTF1, GLO1, LYAR, ATAD2B, LAGE3, ARSA, PARP1, SMC1A, PRPF8, HIP1R, SAFB, RGS10, PSMD1, ITGA3, UBE2L6, UBR4, NME1, EIF1, RPL13, LSM5, AGL, TSLIG1, CCDC157, CLSTN1, TGFB2, ERP44, NPM1, RPLP1, THBS2, COL11A2, NT5E, IL6, PSG1, CAPG, TIGAR, SMCHD1, GPNMB, FLII, CST7, LAMB1, SWAP70, ECM1, TAX1BP3, DIAPH1, WDR82, UBA7, HDAC2, FLG2, SUPT6H, PPM1F, SEMA3C, RPS19, RRAS2, DUSP3, NAA15, ENOPH1, CSNK1A1, SPOCK1, RHOG, IDH1, FAHD2A, PFDN6, ACLY, ATP6V1B2, RTCA, NUTF2, U2AF2, ATP5F1B, OAT, COL16A1, EIF3G, CKB, PPT1, CHID1, SPTBN1, CDK5, MAPRE1, NHERF2, KPNB1, GOLM1, CPA4, PAIP1, ITGB1, LSM2, HNRNPF, ATOX1, RHOC, PFDN4, EOGT, IL18, AK2, CAPN1, RBBP4, THBD, PSMB7, GALNT2, FNTA, RPLP0, TXNDC5, EIF4H, AEBP1, FARSA, RPS9, NGFR, CLPP, HSPA4, UBE2K, PPP2R1A, TWF1, IFIT1, NCSTN, H4C1, GPI, PPP1R14B, DPP7, ANXA1, NUCLEOLIN, PRKAG1, PCDHGC3, CBR1, TIMP4, MGAT5, RNASET2, ABHD14B, PTGR1, PDCD5, H3-3B, HYPK, DHX15, KPNA3, AK3, PSAP, PAM, AP1M1, PSMG1, BTD, ARPC5L, ARF4, BCAT2, TCP1, SNRPN, RPAP3, YBX1, SEC22B, METAP2, PSPH, G6PD, PRMT1, API5, PRCP, UBA3, RUVBL1, FH, IGF2R, GIT2, FARSB, SMS, IPO11, ATG7, DRG2, CAVIN2, PLTP, UACA, PSMC4, ADI1, ADK, SEMA3B, RPL8, CTSD, IGFBP5, ATL3, COPE, ATP6V1C1, FUCA1, TXNL1, COL14A1, RPS27A, NAA25, MDH2, NMT1, SHPK, TPI1, LUC7L2, PDCD10, GPS1, OTUB1, PRDX1, HMGB3, PAIP2, NUDCD1, AFAP1L2, CCT7, PABPC4, DLD, DIABLO, KARS1, CYCS, AAMDC, CLIC3, YBX3, PRDX6, RARS1, GSTO1, CEP55, RAB21, ACP1, CHST12, ABCF2, CTNNA2, MCFD2, STK10, FABP5, FSTL1, FLNA, TSN, MED8, LPL, COASY, SRP68, CDC73, AKR7A2, SLC39A10, RPL22, AHNAK, OXCT1, LIPM, VEGFC, HSPA5, PPM1G, H2BC26, MET, NECTIN2, LAP3, RPL27, COPS5, CBFB, SLC7A5, B4GALT5, AIP, DDX42, NR2C2AP, SERPINH1, FCHO2, CDH13, TPM1, KCMF1, EXT2, SMPD1, NAP1L1, SERPINA5, S100A8, PRKACB, CENPF, DRG1, RDX, VGF, CHD4, COPB1, PLEC, GMPPB, TRIM25, HK2, EIF4A3, CMPK1, TAF9, PRPSAP1, STOM, ACP5, COL12A1, TJP2, PSMB2, RACK1, USP39, ATIC, PITPNA, SEC24A, CACYBP, ATP6V1G1, NT5C2, BPGM, ANGPTL7, TTR, RCC2, ADAM10, PFKL, GSTM2, CTSL, SEC13, MIX23, TUBB4A, MYO1C, MICA, ARPC3, WDR11, ITGA2, ATP1A1, TXNDC12, GRB2, CHLSN, TIPRL, P4HA1, NUP62, C19orf33, TRA2B, HNRNPA1, MEAK7, PRKCSH, ARPC2, PPCS, PSMC5, ACOT1, SUPT5H, UBE2V2, PPIH, PUF60, AP3S1, TXN, FAM20A, CXCL8, APRT, PSMD4, ARPC1A, ISG15, GTF2A2, AKR1C1, BTF3, MCTS1, FERMT2, PLOD3, FBN1, KATNAL2, PTGES3, MFGE8, NAGA, PBDC1, FKBP3, EIF3E, UBE2S, ANXA5, HSPA1A, HBB, OPTN, PCMT1, DYNLRB1, ACAA1, PC, RP2, CARS1, MYH9, VAPA, ARCN1, EFEMP1, ISOC2, STIP1, DOHH, P3H1, LIF, REEP6, MATN2, PNPO, TPP1, URM1, PGP, HDDC2, DDX39A, PGM2L1, DDX17, FKBP4, CTSK, GLS, EIF1AD, LRRC47, GSR, PSMB4, ANAPC1, RHOA, AKR1A1, IGFBP6, RCN1, MAPKAPK3, CREG1, UBL4A, RHEB, BPNT2, RPS24, CNOT9, TWF2, AKR1C3, ITGA6, DHX9, ATP1B3, RPS3A, CDV3, GMPS, PPA1, ARHGAP1, TAGLN2, EEF1G, NEDD8-MDP1, CTNNA1, TUBB8, PHPT1, ADAM12, GTF2I, RBM8A, CS, RPIA, RBX1, DKC1, PLBD2, PIGR, GINS4, HEBP1, LAMP1, CRYZ, LNPEP, XYLT1, POLA2, H3C15, PHB1, VPS35, NOG, HTRA1, SNRPE, SAE1, SOD3, ACTB, GALNT5, SNX12, GNAI3, COL5A3, VAMP7, P4HB, HEXB, CTSC, FUCA2, ACYP1, NOL3, DDT, VIM, MMP8, SUGT1, KYNU, PPIC, MANBA, AP1S1, DDX6, H2BC13, TNFSF15, PPIE, ESYT1, EIF2B5, PFDN5, RRBP1, GLRX, DNM1L, S100A1, CNP, SRSF7, FN1, NHP2, TSKU, EIF3L, CTH, GAPDH, LSM7, FKBP7, PTER, EMILIN1, PPP2R2A, CYFIP1, SLC3A2, HMGA1, TXNRD1, ETHE1, SERBP1, CHORDC1, TUBA1C, HMGB1, PPP3R1, SF3A1, EIF5, THOP1, STATH, MRI1, SEC14L2, TALDO1, RAD23A, GTF2F2, SERPINB4, SLIT2, TOMM34, GSS, SAA1, RPS12, ATP6V1F, FST, B4GALT3, ACTR1B, PICALM, MAP2K3, STMN2, ICAM1, NUP214, SLK, GLUD2, C3, RPS18, GOLGA4, LSM6, PPP3CB, RBMX, CYB5R2, CTNNB1, LPXN, ALDH1A3, ECE2, FAT4, NUCB2, HLA-DRA, DKK1, COPG2, GSTK1, DYNLT1, ATP6V1A, HDHD2, HNRNPD, PRPF19, GUK1, TRIM28, CCN1, CCT5, SURF4, PTX3, RNPEP, FXR1, LRRC15, COPZ1, ATXN10, HMGA2, CDA, H3C1, KIFBP, DEK, NASP, NEXN, IGFBP7, HNRNPUL1, MYL1, HADH, CPOX, HIBCH, COPS8, HAGH, IFITM2, MYO18A, NUDCD2, BPNT1, IGFBP2, CEMIP2, PCBP2, KPNA2, HSD17B4, HNRNPA0, PLOD1, PDLIM5, S100A6, BMI1, CSNK2A2, NUDT1, FADD, MGAT1, CEACAM1, RBBP5, IGF2BP3, TLK1, UBE2M, FAHD1, ESAM, SYNCRIP, PLXNA1, CKS1B, PSMB5, ADAM9, SPART, LTF, PTPRG, MMP2, CCT2, NUBP2, ARFIP1, XXYLT1, LMNB2, S100A13, CSF1, HSPA4L, SIAE, ECH1, CLSTN3, NUDC, HAT1, PSMB9, TGFBI, DNAJC3, NSUN2, UBE2H, DNM2, ITPA, MVP, PDAP1, RAC1, EEA1, ARPC5, LRPPRC, POTEE, PTPRZ1, CPNE1, CST2, ARL3, RBM28, SDF4, PURB, TK1, RPS2, RPL10, CDC123, ADSS2, SEPTIN9, GNB2, CFL1, LARP1, ITIH5, EXT1, APOBEC3G, PROS1, RIGI, QSOX1, COPG1, CSF2RA, IFI30, IL4I1, NUMA1, SMC3, HRNR, CSPG4, ERH, IMPA1, ALDOA, CSTF3, ACTC1, HUWE1, UBE2V1, BANF1, EXOSC1, LTA4H, SERPINB9, ALB, ANP32A, SRGN, EXOSC2, RANBP1, SCFD1, CSE1L, CAPN2, MPST, RPS7, CNN3, F3, PTMS, TBCB, SH3BGRL3, PRKAR2A, ANXA2, RFX7, CHMP5, ACTR2, AGRN, NAXE, NUCB1, IMPDH2, GALK1, PCBP1, RALY, S100A3, THRAP3, UAP1L1, HSPA9, MORF4L2, EXTL2, CNPY2, ARPC4, FMOD, PRMT5, SNRPD3, SNRPA1, PAPPA, CZIB, MYDGF, FRAS1, TPM4, EIF3H, COMMD1, CLASP1, C9orf40, MGAT2, SPIN3, PDLIM1, AP2B1, PSMD10, C11orf58, EIF6, FUS, IFIT3, DCTN2, NUDT19, RPL36, BAX, HSPG2, PTPRF, MYH10, DNAJC17, CMAS, PSMG3, ACTG1, LGALS1, LDHB, PSMA4, C11orf68, PUS7, TTN, LAMTOR1, UBE2C, MX1, DYNC1I2, HMOX2, COL18A1, SERPINB2, RPL9, CST3, CALR, INHBA, MYOF, RPRD1B, PDCD6, LDLR, NNMT, RPL10A, SEMA7A, CD109, GINS1, SLC1A5, DSG1, ADAM8, MATN3, NIBAN2, SPON2, COL6A2, PTBP1, AIMP1, USP7, PRRC1, PIR, COX5A, CHST11, EIF2S2, ADAMTS1, TPD52L2, EDF1, FASN, KTN1, CTPS1, HLA-B, NRP2, PCOLCE, CTSH, U2AF1, HNRNPH2, PCSK9, ZNRD2, AGO2, TINAGL1, AP2A2, ZG16B, PKM, DDX1, KCTD12, PVR, PPP6C, GAS7, TNFAIP8, XPOT, GLG1, THOC2, MAN2A1, PSAT1, DNAJB1, UNC45A, GSN, SERPINE1, ECPAS, DNASE2, S100A4, ENO2, SEC24C, ALDOC, DYNC1H1, LARS1, RAB5C, NAP1L4, GMFB, NAE1, ME1, IGFBP4, RPL6, SLC38A2, CCT3, NAPRT, GMPPA, ANP32B, COPA, PRPSAP2, CCL2, SKP1, ISYNA1, NARS1, PSME1, ELAVL1, CNBP, ETFA, EIF3M, PLCB3, SRP14, FAM20C, DNAJA2, DBI, DDRGK1, UAP1, PARVA, PRKACA, UBXN1, BUD31, TRAPPC4, ME2, NRCAM, FREM2, NAAA, LSM3, IARS1, ACSS2, GNPNAT1, DCPH1, ANXA3, GNE, SPP1, CHMP4B, PSMC3, NCAPD2
